Gene lists read by software from the paper's tables and supplementary files (Rummagene). Names were converted to human gene symbols, whatever the organism studied; row order is not kept.

Genes (9): BGLAP, CAT, COL1A1, GAPDH, GPX1, RUNX2, SIRT1, SOD1, SOD2
Column: v1.xml-Table_1-Gene

Paper: PMC5916027
